Paper: PMC7310509
Gene lists read by software from the paper's tables and supplementary files (Rummagene). Names were converted to human gene symbols, whatever the organism studied; row order is not kept.

Column: 12935_2020_1351_MOESM2_ESM.xlsx-Sheet1-Symbol
Caption: data from the cBioportal website. Among all the differential genes, the high expression of 8**2**  Additional file 2: Table S2. Genes related to survival in STAD
Genes (91): ACKR1, ADCYAP1, ADCYAP1R1, ADGRB3, ADH1B, ANGPTL1, APOH, ASB2, ASB5, BCHE, BNC2, C7, CADM3, CARTPT, CASQ1, CHRM2, CHRNA3, CLMP, CNKSR2, CNN1, CPED1, CPXM2, CTNNA3, CYP1B1, DES, EPYC, FCN1, FGF10, FGG, FGL2, FHL1, FLNC, FRRS1L, GAPT, GFRA2, GPM6A, GPR88, GYPC, HAND2, HSD11B1, HSPB7, IL31RA, JPH2, KCNA1, KCNA5, KCNMA1, KERA, LDB3, LIN28B, MEOX2, METTL24, MGP, MUC15, MYL9, NHSL2, OGN, OMD, PCDH10, PDLIM3, PDZRN4, PGR, PLIN4, PLN, PNMT, PPP1R12B, PRELP, PRG4, PRKCB, PRSS1, PYGM, RNF150, SAGE1, SCN7A, SELP, SFRP1, SFRP2, SIGLEC6, SLIT2, SPANXC, SPARCL1, SRY, SYNC, SYNM, SYNPO2, TACR2, TAGLN, TCF23, TMEM100, TPTE, VIP, VTN

Column: 12935_2020_1351_MOESM1_ESM.xlsx-up-regulated-Up-regulated
Caption: revealed differential gene expression profiles between the samples, in which 772 up-regulated genes and 2**1**  Additional file 1: Table S1. Up and down-regulate differential genes
Genes (189): ABI3BP, ACKR1, ACTG2, ADCYAP1, ADCYAP1R1, ADGRB3, ADH1B, ADIPOQ, ADRB3, AGTR2, ANGPTL1, ANGPTL7, ASB2, ASB5, ATP1A2, BCHE, BHLHE22, BNC2, BOC, C7, C8orf88, CADM3, CARTPT, CASQ1, CASQ2, CCDC80, CCL19, CCL21, CCR2, CD1C, CD22, CD79B, CHI3L2, CHRDL1, CHRDL2, CHRM2, CHRNA3, CILP, CLC, CLEC10A, CLEC17A, CLMP, CLVS2, CMA1, CMTM5, CNKSR2, CNN1, CNR2, COL14A1, COL19A1, CPED1, CPXM2, CR1, CTNNA3, CTSG, CXCR5, CYP1B1, CYSLTR1, DAZL, DCX, DES, DPT, ECRG4, EPYC, F13A1, FABP4, FAM216B, FCER1A, FCER2, FCN1, FCRL1, FCRLA, FDCSP, FGF10, FGL2, FHL1, FLNC, FRRS1L, GALR1, GAPT, GCG, GFRA2, GPM6A, GPNMB, GPR88, GRIK3, GUCY1A1, GYPC, GZMK, HAND2, HSD11B1, HSPB6, HSPB7, HSPB8, IGF1, IL31RA, JPH2, KCNA1, KCNA5, KCNMA1, KCNMB1, KERA, LDB3, LILRA4, LMO1, LMOD1, MARCO, MAS1L, MEOX2, METTL24, MGP, MORN5, MRGPRF, MS4A1, MUSK, MYH11, MYL9, MYLK, MYOC, MYOCD, NHSL2, NIBAN3, OGN, OMD, P2RX2, P2RY12, PCDH10, PCDH11Y, PDLIM3, PDZRN4, PGM5, PGR, PHOX2A, PI16, PLD4, PLIN4, PLN, PLP1, POPDC2, PPP1R12B, PRELP, PRG4, PRKCB, PRUNE2, PTGDS, PTGFR, PYGM, RASGRP2, RNF150, RSPO1, RSPO2, RTL3, SCN7A, SCRG1, SELP, SERPINA9, SERTM1, SFRP1, SFRP2, SGCA, SHISA3, SIGLEC6, SLC18A3, SLIT2, SMPX, SMYD1, SORCS1, SPARCL1, SPIB, STMN2, SVEP1, SYNC, SYNM, SYNPO2, TAC1, TACR2, TAGLN, TCF23, THBS4, TLR10, TLR7, TLR8, TMEM100, TMEM252, TRARG1, UGT2B17, VIP, VPREB3, WSCD2

Column: 12935_2020_1351_MOESM1_ESM.xlsx-down-regulated-Down-regulated
Caption: revealed differential gene expression profiles between the samples, in which 772 up-regulated genes and 2**1**  Additional file 1: Table S1. Up and down-regulate differential genes
Genes (77): APOH, ASPG, CA6, CEL, CLPS, COL9A3, COX7B2, CPA1, CPA2, CSN2, CT45A10, CTAG1A, CTRB1, CTRB2, DLX3, DPPA2, ERBB2, FGA, FGB, FGG, FMR1NB, GABRA3, GFY, GNG4, GRB7, HOXD13, HS3ST6, IL36A, ITIH2, KRT24, KRT5, KRTAP1-3, KRTAP1-4, KRTAP3-1, KRTAP3-2, KRTAP9-8, LIN28B, LY6G6C, MAGEA11, MAGEA4, MAGEA8, MAGEA9, MAGEC2, MIEN1, MUC15, NKX2-1, NOTUM, NTS, PAGE5, PAH, PASD1, PGAP3, PKP1, PLA2G1B, PNMA6E, PNMT, PRR20G, PRR36, PRSS1, RNF225, SAGE1, SCGB1D2, SERPINB11, SLC38A3, SP9, SPANXC, SRY, TMPRSS11A, TMPRSS11E, TMPRSS13, TPTE, TUBA3C, VCX2, VCX3A, VTN, XAGE2, ZNF750

Column: 12935_2020_Article_1351.nxml--Gene
Caption: BCHECNN1CPED1CYP1B1SELPVIP
Genes (6): BCHE, CNN1, CPED1, CYP1B1, SELP, VIP

Column: 12935_2020_1351_MOESM4_ESM.xlsx-Sheet1-Symbol
Caption: TCGA database have an equal prognostic value in other STAD cases, we downloaded the GSE8**4**  Additional file 4: Table S4. Genes related to survival that have been verified in gastric cancer samples from the GEO database
Genes (31): ACKR1, ADGRB3, ANGPTL1, BCHE, BNC2, C7, CARTPT, CHRNA3, CNN1, CPED1, CPXM2, CYP1B1, DES, FHL1, FLNC, HAND2, KERA, MGP, MYL9, OMD, PDLIM3, PLIN4, PLN, PRG4, RNF150, SELP, SFRP2, SPARCL1, SYNC, TACR2, VIP

Column: 12935_2020_1351_MOESM3_ESM.xlsx-Sheet1-Unnamed_1
Caption: in Cytoscape software. The top 10 core genes extracted from the PPI network are: CADM**3**  Additional file 3: Table S3. Top 10 core genes from PPI network
Genes (10): ACKR1, ADCYAP1R1, CADM3, CARTPT, GFRA2, GPR88, KCNA1, MYL9, SPARCL1, VIP
